Paper: PMC13743581
Source: Rummagene, which extracts columns of genes from supplementary tables. Genes are given as human symbols even where the study used another organism, and not in the table's order.

Column: v1.xml-Table_1-Gene
Genes (29): BAX, BMP4, BMP6, BMPR1A, COL1A1, COL1A2, COL3A1, CXCL8, DUSP1, FN1, GJA1, IGF2, IL10, IL15, IL1A, IL4, IL5, IL6, KCNA1, KCNIP1, LOX, LTBP2, LTBP3, MMP2, SHOX2, SMAD2, SMAD3, SNAI1, TIMP1

Column: v1.xml-Table_2-Gene
Genes (29): BMP4, BMP6, BMPR1A, COL1A1, COL1A2, COL3A1, CXCL8, DUSP1, FN1, GJA1, IFNG, IGF2, IL10, IL15, IL1A, IL4, IL5, IL6, KCNA1, KCNIP1, LOX, LTBP2, LTBP3, MMP2, SHOX2, SMAD3, SNAI1, TGFB1, TIMP1
